Paper: PMC12421123
Source: Rummagene, which extracts columns of genes from supplementary tables. Genes are given as human symbols even where the study used another organism, and not in the table's order.

Column: thorax-80-9.nxml-Table_2-Variable
Genes (9): CD101 CEACAM8 CXCL1 CXCL5 CXCL8 FUT4 IL3 IL6 MRC1

Column: thorax-80-9-s001.pdf-4-Target
Genes (11): CCR3 CD101 CD14 CD19 CEACAM8 FUT4 IL3RA MRC1 NCAM1 PTPRC THBD

Column: thorax-80-9-s001.pdf-5-IL-5
Genes (6): IL10 IL13 IL15 IL6 IL7 IL9

Column: thorax-80-9-s001.pdf-5-IL-27
Genes (6): CCL13 CCL2 CCL7 CCL8 CXCL10 CXCL11

Column: thorax-80-9-s001.pdf-6-Variable; thorax-80-9-s001.pdf-7-Variable
Genes (9): CD101 CEACAM8 CXCL1 CXCL5 CXCL8 CXCR4 FUT4 IL6 MRC1
